Paper: PMC8326667
Source: Rummagene, which extracts columns of genes from supplementary tables. Genes are given as human symbols even where the study used another organism, and not in the table's order.

Column: Table_5.DOCX-0-Gene_Symbol
Caption: 72°C for 30 s. GAPDH was confirmed as an internal reference by GeNorm data (**Supplementary File 1**)  Click here for additional data file
Genes (6): ACTB, B2M, GAPDH, PGK1, PPIA, TPT1
